Paper: PMC7150348
Source: Rummagene, which extracts columns of genes from supplementary tables. Genes are given as human symbols even where the study used another organism, and not in the table's order.

Column: main.nxml--Chemokine
Caption: mobilization of NK cells towards various organs that are affected by infection or cancer (**Table 10.2**)  Examples of chemokines required for NK cell migrationCCR2CCR1, CCR5CCR1, CCR3, CCR5CCR7CXCR3CXCR4CX3CR1
Genes (6): CCL3, CCL5, CCL2, CCL21, CXCL9, CXCL12
